Gene lists read by software from the paper's tables and supplementary files (Rummagene). Names were converted to human gene symbols, whatever the organism studied; row order is not kept.

Genes (14): C3, CXCL8, OAS1, CSF2, POU2F2, MMP9, IL6, SAA1, NFKB1, IL1B, TNF, ICAM1, STAT3, TLR2
Column: Table_2.xlsx-Drug2Protein-Unnamed_2
Caption: Click here for additional data file

Genes (15): CXCL8, IL1B, OAS1, NFKB1, STAT3, POU2F2, ICAM1, SAA1, IL1A, MMP9, IL6, CSF2, TLR2, C3, TNF
Column: Table_2.xlsx-Protein2Drug-Table_2B_List_of_each_protein_targeted_by_drug_molecules
Caption: Click here for additional data file

Paper: PMC8264290
